Paper: PMC9363492
Source: Rummagene, which extracts columns of genes from supplementary tables. Genes are given as human symbols even where the study used another organism, and not in the table's order.

Column: 41467_2022_32095_MOESM4_ESM.xlsx-SData8_Transferable_loci-Unnamed_3
Caption: TC levels (>5 mmol/L), and 30% had high LDL-C levels (>3 mmol/L; Supplementary Data **6**)  Supplementary Data 1-15
Genes (263): FPGT-TNNI3K, NYNRIN, LPL, LILRB5, POC5, PCSK9, METTL25B, MCU, KCNK5, FASN, APOC4, HNF1A, PGPEP1, INAVA, MLLT10, GPAM, PGLYRP4, MOCS1, LDLR, SLC25A17, FAM24B, GPR88, TCF7L2, MAP2K5, MLXIPL, APOA5, TNFSF4, RBMS1, ATP2B1, AKAP6, SLC35F1, PIGU, CCDC85A, C12orf42, JAG1, GAB2, MTF2, CACNA2D2, BANK1, HNF4A, LACTB, BDNF, APOLD1, PCIF1, VEGFA, FGF5, CMTM6, UNCX, ANGPTL4, KCTD15, SLC7A1, GNGT1, F5, KPNB1, LMX1B, ASPM, CWH43, CDK5RAP3, PDXDC1, LYPLAL1, SORT1, KCNQ5, SNX13, PMVK, POC1B, AUTS2, KIT, DAGLB, SBNO1, ATP13A2, LRP1B, FTO, KANK2, MEF2A, ZC3H4, HMGCR, INSR, CMIP, WNK1, CRIP3, TRPS1, TTC39B, PDE3A, VARS1, PRKD1, TFCP2L1, BAZ1B, RASSF1, FHIT, NSD1, TRMT10C, PKHD1, AP3B1, DOCK6, EBF1, PNPT1, CCDC92, ADCY9, ACOX1, TNRC6A, IL6R, CD300LG, PCDH9, UBE2L3, PSMD3, CACNB2, ACE, UBE3B, TASOR, MTCH2, BUD13, DOCK7, AFF1, B4GALT3, APOH, ABCA1, PSKH1, GATAD2B, CSNK1G3, HPR, ABCG8, SEMA4A, PPARG, GATA4, BLTP3A, PLEKHG1, ABHD17C, FLG, GCKR, RPS6, SPTY2D1, TRIM66, SKAP1, CCNH, TOP1, CFAP107, CETP, PLCE1, NIM1K, NADK, ESRRA, EPHA2, SZT2, PARP10, PGS1, KDM4C, TRIM8, PTPN14, ATP1A2, HFE, IGHMBP2, RORA, ST3GAL4, JMJD1C, IGSF9, GPATCH2, GALNT2, PLEKHA6, FBXL17, RCN3, LOXL4, LINGO2, PINX1, STARD3, RGS12, SCARB1, ZC3HC1, RPS11, CELF1, TFAP2B, TCEA2, NECAP2, SLC45A3, HMCN1, LPA, TBX2, RPS6KA5, TRAP1, UBASH3B, MTOR, OLA1, APOB, CNTNAP2, ANKRD26, CYB561D1, HIPK2, PCDH17, JAZF1, CDKAL1, COBLL1, CELSR2, EDC4, SEC16B, VIL1, TMPRSS11E, SLC27A3, CCNE1, RBM6, PRPH2, FADS1, TUSC3, OSR1, INA, SIK3, MACO1, GTF2I, ZC3H12C, S100PBP, CASZ1, ASAP3, CRB1, USP34, AGT, MARK3, ALDH4A1, TM6SF2, MC4R, P2RX4, MTHFR, ABO, GIPR, GDF5, GRID1, HOXB5, TAL1, MAGI2, KRT37, SWAP70, SH2D5, CNNM2, MEX3C, IGFBP7, ANAPC4, PLA2G6, GAS6, ADCY3, GNAI3, SLC22A7, SH2B3, BBX, AMPD1, ASTN1, DIDO1, FOXO3, TIMD4, CADPS, PRAMEF2, NUDCD3, APOE, ADRB1, SLC22A1, BMAL1, DGKG, GGNBP2, PHACTR1, UMOD, ACP2, TFPI, PTPMT1, HLX, SNX27, OR10K2, RELN

Column: 41467_2022_32095_MOESM4_ESM.xlsx-SData10_NonTransferable_loci-Unnamed_4
Caption: TC levels (>5 mmol/L), and 30% had high LDL-C levels (>3 mmol/L; Supplementary Data **6**)  Supplementary Data 1-15
Genes (9): SH2B3, STAB1, TTC39B, NECAP2, ACP2, EVI5, NBEAL1, GPAM, CETP

Column: 41467_2022_32095_MOESM4_ESM.xlsx-SData11_Jlim-Unnamed_4
Caption: TC levels (>5 mmol/L), and 30% had high LDL-C levels (>3 mmol/L; Supplementary Data **6**)  Supplementary Data 1-15
Genes (100): ABO, EDC4, NECAP2, JAZF1, PSKH1, LYPLAL1, LRP1B, CNNM2, BBX, MTHFR, CNTNAP2, BUD13, TNFSF4, FADS1, MTCH2, BAZ1B, ZC3H4, SLC22A1, AFF1, PGPEP1, KPNB1, SIK3, OLA1, TIMD4, BLTP3A, CACNA2D2, MLXIPL, DOCK7, UBASH3B, MOCS1, SEC16B, PLEKHA6, HNF1A, GGNBP2, CDKAL1, MAP2K5, TRIM66, SEMA4A, SLC27A3, GNGT1, IGHMBP2, FLG, PCIF1, FTO, AMPD1, PGLYRP4, PGS1, SPTY2D1, TM6SF2, LACTB, ABCA1, GAS6, KANK2, PCSK9, GRID1, APOA5, HMGCR, CDK5RAP3, DIDO1, TFAP2B, IGSF9, IL6R, CMTM6, PSMD3, HLX, UNCX, SKAP1, BANK1, GALNT2, PDXDC1, ATP13A2, ASPM, MAGI2, GAB2, ZC3H12C, TFPI, CELF1, FPGT-TNNI3K, APOE, APOB, SNX27, CELSR2, ADCY3, GPAM, KRT37, TOP1, VARS1, TCF7L2, LPA, MACO1, CCDC92, PRKD1, PCDH9, ADCY9, ACP2, BDNF, CETP, GCKR, POC5, UBE3B
